Gene lists read by software from the paper's tables and supplementary files (Rummagene). Names were converted to human gene symbols, whatever the organism studied; row order is not kept.

Genes (8): A2M APOA1 C3 CLU HP JCHAIN SERPINA1 TF
Column: ijms-22-01766.nxml--Identified_Protein_Names
Caption: in the sera of patients with multiple myeloma and normal adults using mass spectrometry (**Table 1**)  Proteins identified by mass spectrometry from each purification step (IgA-albumin complex, monoclonal IgA, albumin and polyclonal IgA)Serum albuminIGHA1IGKCIGJSERPINA1Ig alpha-1 chain C regionC3A2MAPOA1TFCLUHP

Paper: PMC7916671
